Paper: PMC10935684
Source: Rummagene, which extracts columns of genes from supplementary tables. Genes are given as human symbols even where the study used another organism, and not in the table's order.

Column: mmc1.pdf-13-
Genes (13): RPS23, RPS21, RPS17, RPS20, RPS25, HTR1E, RPS26, RPS24, RPS19, RPS15, FAU, RPS27, RPS28
